Source: Rummagene, which extracts columns of genes from supplementary tables. Genes are given as human symbols even where the study used another organism, and not in the table's order.

Genes (1024): FZD1, LOXL4, TMEM178A, GRM6, LMOD2, P2RX3, KRTAP10-5, RIMS2, ZNF648, PDE4D, TRPC7, CELF5, OC90, EN2, BOLL, PDLIM3, ATP6V0D2, ZDHHC11B, HS6ST2, C11orf96, FABP7, VCX3B, SLC2A2, SHOX, SMIM43, FMOD, PCK2, DYNC2I1, MC4R, POU4F1, AQP5, KIF5A, GABRR1, ABO, C1orf94, NTRK3, B3GLCT, DYNLRB2, GPR15, UGT3A2, GRID2IP, CLEC2L, TPD52, CLCN1, ABCG8, IQGAP2, HSD17B6, LYPD1, GPAT2, EVPL, MCF2L2, WNT16, TMEM82, NEFL, OR8B3, TRIP10, TMEM239, TMBIM6, KLHL30, CEMIP, LZTS1, PKNOX2, SLC6A20, C6, RSPO4, PRDM6, OR5L2, USH1G, F2RL2, NIPAL1, KCNIP1, NPTX2, LRRC7, KCNJ1, PKHD1, PPFIA4, CA12, CACNA1S, MAPT, SH3GL2, BPIFB4, NKX6-3, TYR, XCL1, GC, TMEM52, KREMEN2, DRD2, OR8D2, FZD5, CDH26, OR8G5, C3orf52, ABCG4, PGA4, GSTT2B, NHSL2, RDM1, FAP, DMBT1, NEUROG3, MYO3A, FGF19, LIPJ, KIAA1755, VCX3A, SIX2, NEUROD2, LEF1, UBTFL1, CNTN3, TIAM1, FBLN1, OR14A16, CNBD1, MAGEC3, LIMCH1, XG, MPP4, LMO1, CFAP144, ADGRG7, PLA2G12B, SNCA, PLK5, KLF1, RBM24, RBM20, PNOC, CNR2, PCDH15, CDYL2, OR13C5, ADRA1B, OR8B2, CRABP1, IRX6, KIAA0319, TRPM1, SFRP4, BMP5, TMC2, TMEM163, FRMD6, ACAN, GPR12, KCNK16, LRRC66, CTXN3, PLAG1, SLFN11, LRP2, DMD, GCNT2, TPH2, GDF7, LRCH2, RS1, SLC12A2, TMEM244, COL24A1, IGF1, HLX, TULP1, RCAN3, PTHLH, GRM8, ETV5, RP1, DCAF12L1, POTEE, SLC4A8, LIN7A, SLC1A7, GFRA2, KCNJ4, SHD, ART3, PSTPIP2, PCSK2, OR1B1, MAP7, CYYR1, DNAH11, ST6GAL2, ADAMTS8, PPP1R1A, CAMK2N1, PTGS2, CLEC4D, CNKSR3, ADGRG5, CNGA1, SLA, DLX1, AQP2, C3, CD70, GPR180, SPECC1, PHYHD1, ARMC12, SI, SLC30A3, SPOCD1, HOXC13, SLC5A12, SOWAHB, ANKS1B, SIRPB1, DUSP2, FAM114A1, EBLN1, CPB1, CRYM, SLC22A11, POTEF, APOBEC4, MN1, PDCD1, ASB15, IL17REL, DISC1, RAX, APOB, SH2D3A, GCA, RD3, PPM1N, FRRS1L, DSC1, PHACTR3, ADGRG3, NGF, CCL24, GJA1, IGF2BP1, NEU2, EGLN3, MYC, NEB, LHX3, FXYD6, NMU, NXPH4, FAM131C, POMC, SORCS2, PRDM12, NANOS2, ADTRP, EPHA2, CALHM3, RHO, SLC6A17, SPDEF, CSMD3, OBP2B, GPRIN2, PTH, RNF152, DKKL1, CHRM1, C1orf53, FOXD4L5, GUCA1C, PAX1, ULBP1, CACNA2D4, ETV3L, KLRD1, ZNF860, CAPNS2, KCNV2, OPN5, RASAL1, PRICKLE2, RNF223, RGS6, NPTX1, KCNMB1, MYH13, ADAM28, SLC22A16, SLC34A2, FUT3, TRPM3, VSIG2, M1AP, CFTR, LHX9, DUSP7, SPOCK2, KLHL1, IGLON5, LRRC4B, CPA2, RNF43, TMEM176B, POU1F1, SERPINF2, RBP3, GATA5, EMID1, WDR64, GALNT10, PTPN13, FZD8, TCEAL5, CD8B, FOXP4, DGKK, NPAS1, SULT1E1, PLVAP, CCDC141, DLEU7, EPYC, C1QTNF2, PLPP4, DYNC1I1, AFF1, FDCSP, GPR78, NNAT, RPH3A, UPK3A, PNPLA3, CARD10, SOX9, RAX2, PDE6A, GREM2, VTCN1, CD200R1L, LRRC2, RTN4RL1, GREM1, CYP19A1, IGFBPL1, TAGLN3, AKR1C1, OAS1, KRTAP10-9, BRME1, TLX3, ALPK2, ESYT2, OLIG3, ARHGDIG, EML1, NALCN, CLIP3, OR6B3, PPEF1, GJB1, RGL1, CPNE7, NKX3-2, SYCP1, LYPD2, CLCNKB, DPYSL5, ANKDD1A, MESP2, FOXE3, C1QL4, IMPG2, INSM1, SUPT20HL1, RASD1, CTTNBP2, GRM1, OR2T33, ACTA1, ITGBL1, SLC38A8, SLC10A4, ARHGAP20, TMEM176A, VSTM2L, PCDH9, GPRC5A, PCDHAC2, SEMA3F, RHBDF2, KLHL13, NCAM2, MRAP2, GRIN2C, OR1N2, FZD10, NCCRP1, FGF17, HTR4, DSC3, KCNH7, ABLIM1, CRYBG3, LGALS7, CHRM3, SMAD6, TMEM235, GARIN6, SMLR1, ZIC1, ZSWIM2, SORBS2, DNTT, ELMO1, DACT1, FSD1, RDH12, PPP2R2C, SPANXC, DAPK2, G0S2, GABRA5, PPP1R3A, CLDN19, BPIFB3, SLC22A25, ARHGAP18, STH, OSTN, CDH12, IL9R, SETD7, ST6GALNAC2, ADGRG1, VCX, GPC4, CSRP2, GHRHR, FIGN, MOGAT3, C7, ASMT, BSX, UPK2, PGA3, NPR3, LRIT2, WWC1, FES, TDRD15, IKZF3, NKAIN3, FOXC2, BTNL3, TMC1, DIAPH2, SLC7A3, XKR3, CHL1, GULP1, RTN1, CYP26A1, GNG2, FITM1, GLCCI1, KSR2, SNTG2, PRAMEF19, STRA8, RIPPLY1, TGFB1, NPM2, TTC9B, RBM47, GPC3, TMEM200C, IL16, CTSV, OR2S2, VCX2, KRTAP10-7, MFAP3L, SERP2, PLA2G1B, LRIT3, PDILT, TNFSF14, SLCO1B1, RSPO2, GFI1, SV2B, XDH, HKDC1, TESC, PLAC1, CCDC136, PCSK9, CCDC60, OR2W3, ABCA7, PMEL, OR2T8, TCEAL2, ZBTB18, MUC5B, AIPL1, GCKR, NEURL1, CCR9, NEURL3, TNNT2, SLC27A6, TNFRSF9, CDH1, OR8B4, ACTG2, TSHZ3, TMEM215, MYOD1, STON2, PDIA2, ARHGAP29, OR11H4, RIT2, TMEM184A, NEFM, RNF182, ZNF479, ISM2, LCN8, FUT5, ASPG, B4GALNT1, DBH, GCSAML, STAP1, ADGRD2, PRKCB, ASIC4, KCNB1, BLK, CALHM1, CARMIL2, NKD2, MC5R, SSX4B, KLK12, OR2AT4, OR8B12, TFPI2, DCT, RNF144A, IAPP, FRMD1, CALCR, GSG1L, FUT9, GLB1L3, TDRD9, PDE6G, CLC, ROBO3, LOC102723475, SLC38A1, SFRP1, FRRS1, GRIA2, LY6G6D, TMPRSS6, PRR5, MYCN, IRX3, GBP7, LMOD1, RASGEF1C, WNT6, LRRC15, GSG1, TMCC3, MTNR1A, APC2, MPO, FOXD4L4, MAGEA12, CASR, C20orf141, FLVCR2, ENPP6, CYP46A1, TRIML2, ASB9, ABCA4, APBA2, TMC3, LMAN1L, ISL2, KANK4, PDC, ARHGAP28, SAMD11, APOA5, CRLF1, TTR, DAND5, CNGB3, ARHGAP9, FBXL7, MOCOS, AKAIN1, KRT83, BCL11B, USP2, LRRC55, SLC39A4, OOEP, ASTN2, JSRP1, IFITM3, AK7, SRD5A2, CDH4, TGFBR3, TFAP2C, ADAM7, PRAP1, CASZ1, STEAP1B, CHRD, LPAR3, PPP2R2B, TPBGL, DDX60L, OR1L1, ENAM, CPNE6, APCDD1L, SEC14L5, TF, CREB3L1, RAPGEF5, FAM133A, LHX5, DQX1, WNT3, GLP2R, PRAMEF20, UGT8, OPALIN, GRK1, GPR3, CCDC122, PCOLCE2, CFAP65, STMN2, PIGR, DLL1, MUC16, SLC13A4, SPINK5, NRXN2, DISP3, EPCAM, PTX3, SLC45A3, SELE, ADAM12, LIPA, LONRF2, UTS2R, GJA10, NPW, HCN2, FOXA2, ZIC4, SH2D6, MAPK15, BOC, MPP3, SPINK4, OR1Q1, KIAA1549L, PALMD, NPHS1, VWC2L, PKP2, RASGRF2, MATK, AWAT2, ERI1, GZMH, XCL2, VWA3B, GPR26, THEMIS, TRPC3, RPRM, TLX2, FBXO32, PGR, SLC6A4, UGT1A10, ZNF703, UMODL1, HHIP, IGF2, PLA2G4E, DMRT2, SLC30A8, MSX1, HDC, PAPPA, ANGPTL2, PYY, PKD1L2, CPLX4, WIF1, MCEMP1, OAS3, LAPTM4B, TP53AIP1, KIRREL2, BTC, TPRX1, HMX2, ATP6V0E2, TBX21, LAMP3, PHYHIP, LAD1, PDE6H, SYNJ2, SERPINF1, JAG2, FREM1, OR5L1, FOXJ1, GPR61, CCKAR, PCDH10, PDYN, NTNG1, ABCD2, CDKN2A, TBC1D30, FGF9, NMNAT2, DLX5, BSPRY, GLYATL2, NGB, HPGD, BLID, SSX4, TDRP, TPO, SLC26A7, RAB11FIP1, UNC5D, SCG5, PANX3, RFX8, PDE4A, TEK, KCNH6, TCERG1L, ZFPM2, IMPG1, TACR3, LEFTY2, PTPRQ, TSPEAR, LOC122455340, NGFR, SYT4, FBXO40, AHSG, CNPY1, SNCAIP, MYF5, OR13H1, VN1R4, WFIKKN2, BTN2A2, RPA4, NPAP1, TOX2, ELFN1, DOCK9, NOVA2, TMEM35A, AFF3, BNC1, P3H2, AGTR1, UBASH3B, HUNK, RHPN1, DENND1B, ELAVL4, TMEM108, KIAA1217, FKBP5, CNTN6, FRK, EDN2, TOP1MT, CYP2W1, BCO1, OR1N1, PCYT1B, ARAP3, COBL, RNF175, ZNF521, UGT2A1, EGFR, SCN4A, USH2A, TERT, MMP12, ACSM3, ZBTB7C, CRX, BCL2L10, MUC12, GNGT1, METTL24, RND1, TMPRSS13, ADGRG4, KCNA1, PI15, INSM2, NAV1, MYO3B, CABP2, EPB41L4B, CFAP74, OTOP2, MEIOC, DIO3, DKK2, IER3, MORN3, PRAMEF17, RHBG, CACNA1D, GLI2, TNK1, ZAR1, GABRR3, RAB34, LMX1B, ANKRD18A, SYT12, APOBEC3B, EPPK1, APCDD1, DDX43, TRABD2A, EPCIP, AIM2, SLURP1, CSAG1, CFHR3, PRODH2, AKR1B10, DPYSL4, GABRE, TRHDE, TWIST2, TRERF1, LYZL4, TSC22D3, PTPRH, ODAM, MEOX1, CYP2C19, ABCC12, SCNN1B, KCNH5, PAX6, CA4, NFIA, OR8B8, AIRE, DTX1, MYL4, CACNG5, POU3F3, AKR1C2, PDCL2, SCNN1G, PLXNC1, TMEM114, ST18, OTOR, SERINC2, RALGPS2, SLC6A3, SLC16A12, FAM180A, CALB1, ENPP2, ZFP42, CD163L1, XPO4, SLFN13, SACK1H, PPP1R17, SDC1, ID3, BMP10, CRYBB3, DOCK8, SMAGP, TFEC, NETO2, CIB3, ANO2, NTN3, PLSCR2, SH3GL3, DOK5, HOXA13, GARIN5B, TFAP2A, SLC2A14, POTEJ, ABCA9, MITF, DEFB134, SLCO1A2, KLHL31, POU5F1B, C1orf232, PITX1, GLIPR2, PDE1C, SLC16A4, CPA5, TSPAN2, BMP3, L1TD1, MX1, IL2RG, NAT16, CACNA1A, PGPEP1L, GPRC5D, FOXO6, EMX2, KCNK2, GNAL, EBF2, FREM2, IL5RA, FMN1, ELAVL3, ZNF516, LRRC38, SPEF1, ANKRD33, DMBX1, CELSR1, ADAD2, CSNK1A1L, FOXD4L1, HMX3, KRT8, TRIM58, PSAPL1, PDE4B, DIRAS3, COL13A1, TLL2, AIF1L, NTN4, ATOH1, PROM1, GNB3, HCAR3, HHLA1, SAG, DUSP5, MROH2B, SULT2A1, OSR2, HSPB3, ENHO, MEI4, LPO, DCAF12L2, HOXB3, CAV3, FAM131B, ELK3, ZBP1, TAL2, TYRP1, TTN, GCGR, TLCD2, FRG2C, ESX1, SACK1B, RAB38, FUT6, PGA5, EXPH5, LTBP4, ACADL, HES3, CDH8, VIPR2, HPN, PARD6B, TG, RAPSN, EYS, SLITRK1, AANAT, ANXA10, RNF112, RGS9BP, KCNH3, IFITM1, EDN3
Column: vdaf194_suppl_supplementary_tables_2.xlsx-DE_genes_Gr3_vs_other-Ensembl_Gene_stable_ID

Genes (1041): TDRP, DACT1, NGFR, MUC16, VN1R4, SLC6A17, NMU, OR2AT4, CRLF1, KCNH5, GCA, RGS6, NANOS2, VIPR2, TRPM3, RIMS2, TDRD15, EBF2, KLHL30, BCL2L10, SETD7, EPB41L4B, GLB1L3, DAPK2, CELF5, SLC38A8, SLC39A4, GSG1, CRABP1, RASD1, FUT5, ELAVL3, CLIP3, OR1N2, MAPT, EPCAM, PROM1, KREMEN2, IRX6, GALNT10, NPR3, ADAM7, PMEL, EN2, GBP7, LAPTM4B, GSG1L, DIRAS3, L1TD1, CPNE7, FAP, SH3GL3, GPR15, ZNF648, FBXL7, NKD2, CTXN3, HUNK, CA12, GULP1, RTN4RL1, LTBP4, DLX5, VTCN1, GLP2R, KANK4, TG, FGF9, OR1N1, COL13A1, CCL24, GPRC5D, TF, GCGR, GATA5, GREM2, PPP2R2C, ACADL, ZBTB7C, TMC2, SLC38A1, CFAP74, SFRP1, ABCD2, CLC, RTN1, GPR180, CD8B, TMPRSS13, TDRD9, SLC30A3, PANX3, LMOD2, GRIN2C, PPFIA4, ERI1, NCAM2, RBM24, GLIPR2, ARHGAP18, IL16, ADGRG3, NGB, FZD5, XPO4, XCL2, LONRF2, BOLL, SPECC1, EGFR, C6, ETV5, KRTAP10-7, TMEM200C, SOX9, PPP1R3A, LMNTD2, C7, NXPH4, DMRT2, CFTR, SLC45A3, FGF19, STMN2, DMBX1, CSNK1A1L, GUCA1C, CRX, PKNOX2, GLCCI1, HMX2, BPIFB3, CREB3L1, TMEM184A, GRM1, BMP5, RNF112, POTEE, TMEM163, BLK, DAND5, ST18, CALB1, LRRC4B, SNCAIP, FZD1, ENPP6, SORBS2, AKR1C1, EYS, ABCC12, GABRE, DUSP2, DBH, TCEAL2, ZAR1, DEFB134, PNPLA3, NTRK3, PIGR, NNAT, PLAG1, CD70, PRKCB, ACTG2, BMP3, ELAVL4, MYF5, RNF175, UGT2A1, TPH2, SPINK4, TLL2, IFITM3, BTNL3, LRRC66, ZDHHC11B, STRA8, ASTN2, GC, TYRP1, ARHGDIG, TMCC3, IGF2BP1, LOC102723475, FBXO40, OR2T33, TPO, PAX1, PCDHAC2, MYO3A, OR8B4, RAPGEF5, CCDC136, MN1, RIPPLY1, SPDEF, ADGRG5, XCL1, SH2D6, FOXC2, HCN2, ADAMTS8, TNFRSF9, DYNC2I1, ABLIM1, OR1B1, EPPK1, ACAN, C1orf53, SPEF1, FRRS1, SMIM43, PLXNC1, DLX1, WNT6, TMEM82, CNPY1, OPALIN, ALPK2, TCEAL6, LY6G6D, SAG, AFF1, CDH4, SPOCD1, ZFPM2, MC4R, CNGB3, PDE1C, DISP3, CCKAR, MCEMP1, CLCNKB, SLC2A2, EPYC, NGF, GPR26, CTTNBP2, EBLN1, SRCIN1, CYP46A1, HSPB3, STAP1, KRT8, EXPH5, IGF2, DYNLRB2, SCNN1B, CLCN1, ZFP42, SLITRK1, ADAD2, DCAF12L2, LRRC56, GPAT2, SSX4, PRDM12, ADGRG1, ITGBL1, PLA2G12B, TOX2, LZTS1, OAS1, BPIFB4, SORCS2, MPO, TCEAL5, PRODH2, UMODL1, KRTAP10-9, PLK5, LYPD1, PDIA2, CDH1, FLVCR2, VWC2L, ATP6V0D2, NEFM, SIX2, OR2T8, BOC, OR11H4, CFAP65, PKHD1, ASIC4, EML1, M1AP, AKR1C2, TFPI2, CASZ1, INSM1, SLFN11, UPK3A, FDCSP, ETV3L, SLC2A14, CEACAM4, PI15, SERPINF1, CPNE6, RHBG, SLC22A16, C3, SLCO1B1, ADAM12, ADGRD2, APCDD1L, CCDC122, SYCP1, TPBGL, POTEF, CABP2, PLA2G1B, HKDC1, MCF2L2, NEB, FIGN, DRD2, IQGAP2, OR8B12, ATOH1, CAV3, C3orf52, SV2B, SLA, NEUROD2, RD3, PKD1L2, TACR3, KCNIP1, AGTR1, FRMD1, BSX, RASGRF2, STON2, GREM1, GRIA2, NPAS1, PHACTR3, SLC5A12, NAT16, WFIKKN2, RCAN3, TFEC, EGLN3, NHSL2, AHSG, TPD52, CD163L1, LRRC2, LILRA4, OR8B8, SLC6A4, MYO3B, PRAP1, PTX3, POU1F1, TMC3, PRAMEF19, SLC22A11, LOXL4, CCDC60, PTGS2, RASAL1, HOXC13, GRM6, OR5L2, SLC13A4, NPTX2, RASGEF1C, DDX43, FAM131B, UBTFL1, DPYSL5, ARHGAP28, FOXD4L4, KIAA0319, PDE6A, LPO, KLHL1, NKX6-3, PDILT, PLPP4, CYYR1, NTN3, TLX2, ZSWIM2, TLX3, CPA5, ABCA7, RPRM, KSR2, IGF1, GFI1, MAGEC3, TMEM215, AQP5, PLAC1, SDC1, UGT3A2, CPLX4, OR5L1, VCX3A, AQP2, CRYBG3, ELFN1, DPYSL4, KLF1, FRRS1L, VCX, SPANXC, OAS3, MYL4, KLHL13, OR14A16, MC5R, HLX, AKR1B10, OR1Q1, PRAMEF20, EDN3, PNOC, SRD5A2, DTX1, ULBP1, NPTX1, COBL, ACSM3, MUC5B, FRK, NIPAL1, C1orf94, TMEM114, TMEM244, BNC1, ELMO1, TMEM239, SUPT20HL1, ASB15, UTS2R, SEC14L5, FABP7, NEURL1, FAM131C, PHYHD1, CTSV, SULT1E1, LIPA, AIRE, GJA10, CACNG5, CNBD1, CHRM1, MESP2, KCNK2, CHL1, LRIT2, IQANK1, TRHDE, MEI4, TMEM176A, ISM2, BTN2A2, PARD6B, NPAP1, ST6GALNAC2, USP2, PRICKLE2, SNCA, SERP2, B4GALNT1, PPP1R1A, DQX1, NPHS1, HHIP, POU3F3, CNTN3, HHLA1, KCNH3, RALGPS2, RGL1, WIF1, TWIST2, ZNF521, APBA2, KIAA1755, NTNG1, GPC3, FITM1, ASB9, DOCK9, C20orf141, TOP1MT, SEMA3F, NEURL3, PITX1, GJB1, MYH13, CDYL2, PSTPIP2, KCNV2, HNF1B, IER3, LMO1, SPINK5, RPH3A, LHX1, ANKRD33, FAM180A, SCNN1G, CASR, ARAP3, C1orf232, TEK, RNF43, EDN2, RDH12, MEIOC, ADRA1B, PRDM6, LIN7A, ANKS1B, PAX6, CLEC2L, GPR78, FOXA2, CSMD3, DMBT1, WNT3, IRX3, AK7, RBM47, IL2RG, SACK1B, PDYN, TMBIM6, GRK1, OR13C5, IL5RA, ARHGAP29, HPN, MEOX1, RAB34, FAM114A1, CACNA1A, INSM2, GLYATL2, ZNF860, TGFB1, SCN4A, TERT, LYZL4, FBXO32, SLC7A3, VSTM2L, SYNJ2, MAGEA12, NMNAT2, HPGD, IAPP, TAL2, NOVA2, CALHM3, CDKN2A, RIT2, APCDD1, AFF3, SYT4, ODAM, DKKL1, GPR12, NRXN2, KCNA1, RNF152, SMAGP, VCX2, XG, FUT9, ZNF703, TPRX1, RAB38, KRT33A, RHBDF2, GABRR3, SLC34A2, TESC, G0S2, PDE6G, SLC16A4, ANGPTL2, C1QL4, TSPEAR, PPM1N, TIAM1, AIF1L, LCN8, TSHZ3, RSPO4, ARHGAP9, UNC5D, AANAT, STEAP1B, GPRC5A, LAMP3, LMOD1, DCT, SLC10A4, KCNMB1, TNFSF14, OSR2, FGF17, LPAR3, FES, ANKDD1A, NPM2, RNF223, SH2D3A, TSC22D3, NPW, GPRIN2, FRG2C, CPA2, LRRC15, RDM1, TTR, PDCL2, ATP6V0E2, CYP2W1, ABCG4, RAX2, MPP3, ADTRP, KCNJ1, IKZF3, PCSK2, DIO3, SMLR1, P2RX3, CRYM, FMOD, PGA4, SLC30A8, GNB3, SYT12, APOA5, PIWIL1, DSC1, SLC12A2, KLK12, OTOP2, LRRC7, ART3, SMAD6, KIF5A, TRPC3, TRABD2A, CEMIP, MOCOS, LIMCH1, TAGLN3, CSRP2, TRERF1, PALMD, IGLON5, LMX1B, TFAP2A, PDLIM3, CELSR1, SI, CIB3, VCX3B, HDC, PCSK9, MAPK15, DOK5, DUSP7, DUSP5, TTN, SLFN13, SNTG2, OR13H1, PTPRQ, GPR3, ZBTB18, SH3GL2, LHX9, ZNF516, WWC1, GDF7, UPK2, PCDH9, OC90, ANO2, GRID2IP, OR1L1, GSTT2, GLI2, SLC27A6, TFAP2C, LY6L, PGPEP1L, WDR64, ROBO3, PCK2, FOXD4L5, KCNJ4, ABCG8, RBP3, EVPL, DGKK, NCCRP1, TMC1, FMN1, RNF144A, XDH, POMC, DENND1B, MORN3, GARIN5B, TBC1D30, CALHM1, KRTAP10-5, NEUROG3, APOB, SIRPB1, TP53AIP1, FUT3, KLRD1, RPA4, ABCA4, SLC6A3, PGR, VWA3B, HMX3, PPP1R17, CNGA1, RAX, ASPG, SLC4A8, NEFL, EPHA2, USH2A, OSTN, MOGAT3, SLC6A20, FOXE3, RAPSN, ELK3, APC2, RP1, MYC, DSC3, MMP12, SULT2A1, OR8D2, MFAP3L, MROH2B, RGS9BP, CYP2C19, MATK, ENAM, STH, BRME1, ENHO, MRAP2, FREM1, IGFBPL1, CFHR3, RHPN1, B3GLCT, GCNT2, C11orf96, PDE4A, CD200R1L, BLID, MAP7, CNKSR3, GSTT2B, LIPJ, GJA1, AKAIN1, SERPINF2, DCAF12L1, HES3, LHX5, TMPRSS6, TBX21, TRPM1, ANKRD18A, CHRM3, NEU2, CNR2, JSRP1, PSAPL1, POTEJ, CYP26A1, CDH12, CSAG1, OBP2B, EPCIP, TMEM52, GCSAML, RND1, SLURP1, ABO, ESX1, PDE6H, IFITM1, SPOCK2, LRRC55, CALCR, PCDH15, OR8B2, OPN5, EMID1, GCKR, P3H2, THEMIS, RFX8, FOXO6, MTNR1A, HCAR3, LAD1, PCOLCE2, LEFTY2, LRIT3, MX1, PDC, GARIN6, RBM20, LRP2, DLEU7, FZD8, TSPAN2, CPB1, ABCC6, CDH26, KRT83, CNTN6, DDX60L, TNNT2, F2RL2, PCYT1B, FAM133A, TYR, GFRA2, KCNK16, C1QTNF2, APOBEC4, USH1G, UGT8, TMEM178A, AIPL1, PRAMEF17, TRPC7, CLDN19, TMEM176B, RAB11FIP1, SSX4B, RNF182, FREM2, GABRA5, LHX3, PRR5, ADGRG4, KIAA1217, TMEM108, NAV1, PKP2, PAPPA, ABCA9, PCDH10, WNT16, FKBP5, GNG2, SHOX, FBLN1, TNK1, AIM2, POU5F1B, NKAIN3, TLCD2, DNAH11, CACNA1S, OR2W3, VSIG2, ADAM28, CARD10, SLCO1A2, DMD, PTPRH, CCR9, PTPN13, OR8B3, PLA2G4E, CFAP144, PGA3, LGALS7, FRMD6, SOWAHB, OOEP, OTOR, CA4, TCERG1L, TGFBR3, CACNA1D, KIAA1549L, GPC4, NFIA, HS6ST2, ZNF729, PTPRK, PGA5, CDH8, IMPG1, APOBEC3B, GNGT1, XKR3, KBTBD11, TTC9B, KLHL31, SAMD11, FOXJ1, CLEC4D, FZD10, LRRC38, TRIM58, NETO2, CCDC141, NTN4, RSPO2, SLC16A12, KCNH6, CAPNS2, PPP2R2B, CRYBB3, KCNH7, PPEF1, DKK2, MSX1, SLC1A7, IL17REL, PTHLH, SFRP4, MPP4, AWAT2, KIRREL2, METTL24, PDCD1, ISL2, OR6B3, MYOD1, TRIP10, HOXA13, DLL1, SELE, LYPD2, MUC12, NKX3-2, ESYT2, COL24A1, PYY, JAG2, UBASH3B, BCO1, PLSCR2, MYCN, ARMC12, LMAN1L, OR8G5, GPR61, RS1, DOCK8, GHRHR, ACTA1, CAMK2N1, BMP10, OR2S2, FSD1, BSPRY, ARHGAP20, IL9R, HOXB3, DRD4, DIAPH2, TRIML2, PLVAP, SHD, HTR4, ZIC4, CHRD, SCG5, PDE4B, TMEM35A, ANXA10, PTH, SACK1H, BTC, OLIG3, ID3, KCNB1, BCL11B, GRM8, CARMIL2, SLC26A7, DYNC1I1, PDE4D, ZNF479, RHO, CYP19A1, FUT6, DISC1, DNTT, TMEM235, EMX2, TULP1, FXYD6, LRCH2, HSD17B6, MITF, LEF1, ASMT, ADGRG7, ZBP1, POU4F1, IMPG2, FOXP4, NALCN, FOXD4L1, PHYHIP, UGT1A10, CACNA2D4, GNAL, ST6GAL2, SLC22A25, ENPP2, GZMH, GABRR1, SERINC2, ZIC1
Column: vdaf194_suppl_supplementary_tables_2.xlsx-DE_genes_Gr3_vs_other-Gene_name

Genes (1038): FZD1, PNPLA3, INSM2, ABCA7, VN1R4, ZFP42, IL9R, ADGRG3, CSNK1A1L, GNGT1, C6, ABCD2, USH2A, PPP1R1A, ARHGAP20, DCT, SLC6A20, SH2D3A, PLXNC1, FABP7, DEFB134, STH, MAGEC3, MPP4, DAPK2, DMRT2, OAS1, CCDC136, EDN3, MROH2B, TMEM114, STRA8, CASR, KCNJ1, SLCO1B1, TTC9B, RSPO2, ISM2, TAL2, SETD7, SH3GL3, USH1G, CFAP144, ANKRD18A, CNKSR3, LRRC15, VSIG2, NPTX2, FUT6, FRMD6, NPM2, SMLR1, RNF175, SLC38A8, PPM1N, LRRC2, TRABD2A, POU3F3, DLL1, GSTT2, PSAPL1, GRM6, ABCC6, SPINK5, SSX4B, SLC16A4, FRMD1, TRIM58, SLC13A4, PDILT, GREM1, VIPR2, SLC22A11, MSX1, LMO1, SNCAIP, KLK12, VCX, DPYSL4, IFITM1, SNCA, AWAT2, NOVA2, RIPPLY1, TMEM239, BTNL3, SLFN11, LIN7A, MAP7, CPLX4, TFPI2, ATOH1, PLAC1, NKAIN3, KLHL30, DYNLRB2, TRPC7, DACT1, USP2, P2RX3, PHYHD1, ABLIM1, FSD1, C3orf52, SLURP1, AKR1C2, ELK3, SNTG2, SACK1H, GPR78, FBXO32, F2RL2, ANKDD1A, TMC1, PRAMEF19, NPW, CHL1, RAX, ZNF516, TFAP2C, C1orf53, ADGRG1, TTR, POTEJ, TDRP, LHX3, CACNA1A, ANXA10, PIGR, SLFN13, PPP2R2B, MATK, GPR180, TRIP10, RGS6, NAT16, HTR4, GDF7, SLC16A12, APOB, TRERF1, OR8B2, FOXP4, HMX2, HOXB3, INSM1, OR2T33, GCGR, HHLA1, TRPM3, SAG, PPP2R2C, KRTAP10-5, PNOC, MAGEA12, CD163L1, PCSK2, TLL2, NEFM, TMPRSS13, SLC34A2, KSR2, CYP2W1, LIMCH1, CNTN6, AKR1B10, ALPK2, RP1, OPN5, PDYN, ZIC4, GPC4, DLX5, DSC1, WIF1, SERPINF2, SH3GL2, NEURL3, FZD5, PCYT1B, ASB15, IL2RG, PTPRQ, SLC27A6, DTX1, NPAP1, UPK2, IL5RA, EVPL, LEF1, SRCIN1, TCEAL2, GPR3, ART3, FIGN, GSG1, HNF1B, APBA2, SLC38A1, THEMIS, GRIN2C, NETO2, SMAD6, IRX3, OTOR, CYP26A1, KBTBD11, CLIP3, POU4F1, TERT, APOA5, OR1Q1, DUSP7, PDE4D, PSTPIP2, TMEM235, KIF5A, APOBEC3B, OR2W3, ADAMTS8, CLCNKB, C1QL4, TDRD15, DMBX1, FAM133A, KCNIP1, TULP1, LRIT3, DCAF12L2, ELAVL3, RS1, CYP19A1, ROBO3, PRR5, SYT4, LMOD2, ENPP6, OR1N2, CRYBG3, ACADL, OC90, PRAMEF17, ZDHHC11B, PYY, BCL2L10, RHO, TSHZ3, MCF2L2, OR2S2, ADAM28, GPR12, FGF19, RBM47, ACTA1, TMBIM6, PKNOX2, TNFSF14, IER3, TYRP1, KLHL1, ZFPM2, RAB11FIP1, ARHGAP28, NEUROD2, NPAS1, WNT3, OR6B3, FZD8, HOXA13, CLEC2L, SIRPB1, CARD10, LMNTD2, KCNH7, PTHLH, SLC45A3, C11orf96, ANO2, ACAN, HSPB3, FES, FMN1, NEFL, CAV3, ZNF703, C20orf141, FUT9, SFRP1, IGFBPL1, LRP2, GLB1L3, RNF182, NTRK3, FUT3, KRT8, PGR, ID3, FOXA2, DYNC1I1, RNF112, DIAPH2, ZIC1, SULT2A1, DMD, DSC3, LRRC66, KIAA1217, ASB9, KCNK2, TOP1MT, PAX1, CPNE6, EGFR, EN2, NALCN, ABCA9, UPK3A, RASD1, JAG2, CDH12, ANKRD33, AFF1, MCEMP1, GCNT2, WWC1, KCNMB1, TMEM200C, PPEF1, OAS3, DRD4, VSTM2L, ABO, EMX2, TESC, CFTR, SUPT20HL1, TIAM1, SLC10A4, EPB41L4B, CRX, TPBGL, METTL24, PRICKLE2, APC2, BPIFB3, ADGRG7, CSAG1, SYCP1, ASIC4, CPNE7, IL16, IGLON5, CD8B, NGFR, HLX, RPRM, ENPP2, RNF43, SH2D6, CNPY1, CLCN1, GARIN6, SLC6A17, PANX3, CABP2, PDE4B, KIAA0319, EBLN1, RNF223, POMC, MMP12, DAND5, SDC1, RND1, BTN2A2, MEOX1, CRLF1, GLCCI1, SSX4, FGF17, DKK2, SERP2, ST6GAL2, PLA2G4E, SPINK4, LHX5, OR8B8, VWA3B, AKR1C1, RBM20, PDE4A, IFITM3, CCKAR, MYOD1, GJA10, ADRA1B, PLVAP, DNAH11, DOCK9, GRID2IP, OR5L2, UBASH3B, RDH12, SFRP4, CFHR3, NKD2, EXPH5, ULBP1, GNG2, SLC22A16, CACNA1S, DRD2, ADAD2, SLC30A3, GLI2, GCKR, CELF5, FAM114A1, SLC30A8, TMEM35A, LILRA4, SPECC1, LPAR3, LHX1, TTN, FOXD4L5, AIM2, CCDC122, PCDH9, STMN2, PGA5, PCDHAC2, UNC5D, KCNH5, VCX3B, HSD17B6, LIPJ, FXYD6, LRRC4B, ZNF860, IKZF3, ERI1, B3GLCT, GPR61, OR5L1, DDX60L, ASPG, MOCOS, LONRF2, SI, ELAVL4, SLC12A2, LYZL4, CARMIL2, RAB34, CYP2C19, SCNN1G, RIMS2, C1QTNF2, AQP2, GLIPR2, GHRHR, MAPK15, ODAM, GLYATL2, GLP2R, STON2, CACNA1D, SERINC2, PPFIA4, IRX6, SIX2, MTNR1A, ARHGAP29, LRRC7, MYCN, KIAA1549L, KCNV2, RD3, MEI4, ZBP1, DUSP5, CYYR1, PALMD, ZNF479, FREM2, ACTG2, GRK1, ATP6V0D2, OSTN, NKX6-3, DMBT1, MC4R, TSC22D3, CD200R1L, MESP2, GJA1, SLC7A3, CNBD1, CA12, PGPEP1L, RNF152, UGT1A10, LRRC55, PGA3, TPD52, SHD, RAX2, FRG2C, CTXN3, ESX1, GSG1L, LMX1B, SPEF1, DOK5, FDCSP, PAX6, AK7, MYH13, MUC12, OR8B3, ZNF729, NANOS2, PLK5, NCAM2, SRD5A2, TRPC3, TMEM176A, OR8B12, HKDC1, KRT83, ESYT2, ETV3L, CEACAM4, GREM2, FOXO6, NPHS1, ADGRG5, XCL1, GRM1, GUCA1C, TLX2, MRAP2, CALB1, TEK, CNGB3, OBP2B, OR8B4, TOX2, TWIST2, NIPAL1, DPYSL5, GCA, CRABP1, SLITRK1, OPALIN, PI15, PTPRK, SHOX, CTSV, BMP5, FAM131C, ADGRG4, FITM1, XPO4, PMEL, FGF9, SYNJ2, ARHGAP18, NAV1, TCEAL6, ADTRP, LTBP4, FUT5, IGF2BP1, NKX3-2, PRDM12, P3H2, FKBP5, NXPH4, CAPNS2, RASGEF1C, RASGRF2, CIB3, NGF, ASTN2, FBLN1, CRYBB3, CALCR, RHBDF2, EPCIP, BOC, GABRE, SLC26A7, XG, DIRAS3, TSPAN2, FRRS1, SPANXC, SAMD11, OLIG3, SPOCD1, GZMH, TCEAL5, L1TD1, OSR2, OR2T8, HPN, NEUROG3, CELSR1, GBP7, MUC5B, CDKN2A, KCNB1, COL24A1, EPCAM, DGKK, BMP10, TRPM1, LRIT2, RAPGEF5, BOLL, APCDD1, PAPPA, RIT2, GALNT10, PCDH15, MORN3, JSRP1, LIPA, RCAN3, HCN2, LPO, BRME1, ZSWIM2, KREMEN2, SELE, AANAT, EDN2, ATP6V0E2, XCL2, POU5F1B, BSPRY, RTN4RL1, VWC2L, FREM1, ASMT, PLPP4, NEU2, PHACTR3, ANKS1B, ARHGDIG, CSMD3, LRRC38, CHRM3, ABCG8, DUSP2, ACSM3, SYT12, LGALS7, DENND1B, BNC1, CLEC4D, OR13C5, CNR2, UBTFL1, PDIA2, GARIN5B, COL13A1, BLID, TAGLN3, NEURL1, PRODH2, GABRA5, CDH26, TMEM176B, APCDD1L, ARAP3, SPOCK2, HDC, M1AP, DOCK8, HUNK, TMPRSS6, AIF1L, MFAP3L, TPRX1, GPC3, ABCG4, PCK2, SLA, TBX21, ZBTB7C, PKP2, FAM180A, RHBG, PDE6A, POTEE, KCNH6, RASAL1, RTN1, GNAL, PPP1R3A, UMODL1, PLA2G12B, OOEP, EBF2, CAMK2N1, GATA5, DCAF12L1, CLC, MITF, RGS9BP, IQGAP2, PGA4, FOXJ1, FLVCR2, NGB, FRK, CA4, LY6L, EPHA2, GFRA2, LRCH2, C1orf94, ZNF648, NNAT, ADAM7, TG, TFAP2A, CTTNBP2, KLHL13, C1orf232, EPPK1, CCDC60, PRDM6, KCNA1, VCX2, EYS, TYR, NPTX1, FAP, ABCC12, FMOD, KCNK16, LYPD1, SULT1E1, MYC, IGF2, PCOLCE2, PCDH10, GPAT2, TCERG1L, IAPP, RGL1, RAPSN, RPA4, SLC6A4, PHYHIP, ARHGAP9, VTCN1, UGT8, KCNJ4, RPH3A, DQX1, SEC14L5, GNB3, COBL, TPH2, WNT6, PTPRH, WNT16, IL17REL, SLC4A8, FOXC2, PKHD1, NHSL2, DISP3, TMCC3, SLC39A4, LMOD1, PIWIL1, WDR64, KLRD1, MYF5, MAPT, TSPEAR, BSX, PDE1C, TMEM184A, CFAP65, PDC, OR13H1, ETV5, AIRE, DIO3, MC5R, ARMC12, MUC16, GRM8, AHSG, RSPO4, TRHDE, HMX3, BCL11B, FOXD4L4, PLAG1, TLCD2, ANGPTL2, LAD1, PLA2G1B, SLC2A14, HS6ST2, SLCO1A2, CRYM, PDLIM3, STAP1, SCN4A, GABRR1, ITGBL1, KRTAP10-9, XDH, SACK1B, IMPG2, CALHM1, PITX1, MYL4, PDCL2, KRTAP10-7, POU1F1, MYO3A, TACR3, LRRC56, RHPN1, AFF3, CDYL2, ZNF521, CDH8, TMC2, LY6G6D, CEMIP, MOGAT3, TP53AIP1, TMEM163, ENAM, DKKL1, TMEM244, AGTR1, SCG5, NCCRP1, NMNAT2, GPRC5D, C7, EGLN3, FBXL7, GCSAML, CALHM3, ABCA4, TNK1, CHRD, TMC3, G0S2, TNNT2, SERPINF1, ELFN1, EML1, TGFB1, SORCS2, HES3, GPR15, RBP3, DDX43, CASZ1, KLF1, BCO1, FAM131B, MYO3B, SORBS2, CCR9, OR1L1, OR11H4, TRIML2, DLEU7, LAMP3, PRAP1, LYPD2, LMAN1L, DLX1, VCX3A, AKAIN1, ADGRD2, CFAP74, NRXN2, CCDC141, FRRS1L, PTX3, GFI1, TLX3, TF, GPRC5A, MEIOC, CACNG5, SCNN1B, BMP3, DYNC2I1, SEMA3F, LZTS1, MX1, PTH, RFX8, ELMO1, CACNA2D4, UGT2A1, OTOP2, NTN3, PRAMEF20, KANK4, FZD10, CCL24, LHX9, TMEM108, SOX9, SLC6A3, GRIA2, TMEM82, GPR26, EMID1, ST18, NTN4, PLSCR2, FOXD4L1, TDRD9, UTS2R, PROM1, IMPG1, CSRP2, SLC5A12, WFIKKN2, GJB1, LCN8, MPP3, RAB38, AQP5, PTPN13, POTEF, CPA5, ST6GALNAC2, OR1N1, MN1, OR8G5, UGT3A2, CDH4, BPIFB4, KRT33A, PDCD1, TGFBR3, B4GALNT1, CPB1, EPYC, ADAM12, XKR3, PPP1R17, GPRIN2, FBXO40, BLK, PARD6B, APOBEC4, KCNH3, IGF1, GC, NFIA, ZAR1, AIPL1, GSTT2B, OR1B1, SOWAHB, TPO, RDM1, HOXC13, DNTT, RBM24, KIAA1755, ZBTB18, TMEM215, TMEM52, DISC1, PTGS2, TMEM178A, PDE6H, ENHO, LOXL4, C3, GULP1, TFEC, CLDN19, CYP46A1, SLC22A25, MPO, SPDEF, LEFTY2, PRKCB, TNFRSF9, KLHL31, SLC1A7, HCAR3, CD70, NPR3, RNF144A, CHRM1, DBH, GABRR3, SV2B, PKD1L2, HPGD, OR8D2, FOXE3, RALGPS2, HHIP, STEAP1B, CDH1, NMU, PCSK9, OR14A16, NTNG1, ISL2, CPA2, KIRREL2, CNTN3, TBC1D30, PDE6G, LAPTM4B, CREB3L1, OR2AT4, SLC2A2, BTC, SMAGP, NEB, CNGA1
Column: vdaf194_suppl_supplementary_tables_2.xlsx-DE_genes_Gr3_vs_other-HGNC_ID

Paper: PMC12559851 (part 3 of 9)
